Paper: PMC11292068
Source: Rummagene, which extracts columns of genes from supplementary tables. Genes are given as human symbols even where the study used another organism, and not in the table's order.

Column: acr-08-23-147.nxml-Table_3-Markers
Genes (15): CD4, CR2, FUT4, FCER2, CD34, ANPEP, CD68, CD33, TNFRSF8, MPO, CD163, CR1, CD207, CD14, PMEL
